Paper: PMC12077266
Source: Rummagene, which extracts columns of genes from supplementary tables. Genes are given as human symbols even where the study used another organism, and not in the table's order.

Column: MOL2-19-1332-s004.xlsx-Sheet1-Table_S2_Probe_designe_for_CodeSet1
Genes (134): A4GALT ACOT8 ADNP2 AEBP1 AGR2 ANTXR1 ANXA1 AOAH APOL6 ASCL2 ASRGL1 B3GNT6 BCAS1 BCL2L14 BGN BMP1 CALD1 CAPN9 CAVIN3 CCDC80 CCL2 CCL4 CCL5 CDCP1 CDH11 CLCN2 COL1A2 COL6A2 CRIPTO CXCL10 DEPP1 DNAJA3 EFEMP2 ERN2 FAM217B FBLN1 FBN1 FCGBP FFAR4 FITM2 FNDC1 FRZB FSCN1 FUT8 GBP4 GGT5 GMDS GPNMB GPR143 GPR15LG GZMA HAPLN3 HEPACAM2 HLA-DRB1 HMG20B HNF4A IGFBP5 IHH ITGA5 KDSR LIMA1 LMNA LOX LUM LY6G6D LY6G6F-LY6G6D MAPRE2 MLH1 MMP14 MSRB3 MXRA8 MYL9 MYLK NFKB2 NRP1 NUDT16 OAS2 PALLD PARP14 PDGFRB PIK3AP1 PLAAT4 PLAGL2 PLXDC2 POFUT1 PPP1R3D PPP4R1 QPRT RAB31 RAB32 RAMP1 RBBP8 RCN3 RETNLB RMC1 RUBCNL SECTM1 SEMA3C SEMA5A SFRP2 SGSM3 SH3BGRL3 SIRPA SLC5A6 SLITRK6 SMIM14 SOCS6 SPARC SPHK1 SPINK4 SPIRE2 SPOCK1 ST6GALNAC1 STK38 SULF1 SYT7 TENT5A THBS2 THY1 TIMM22 TIMP2 TNC TNNC2 TNS1 TP53RK TRIB2 TRPM4 TSPAN6 TYMP TYMS UBE2L6 VAV3 VIM YTHDF1

Column: MOL2-19-1332-s005.xlsx-Sheet1-Table_S3_Probe_designe_for_CodeSet2
Genes (55): ACOT8 ADNP2 AGR2 ANTXR1 ANXA1 AOAH APOL6 ASRGL1 B3GNT6 BCL2L14 CAPN9 CCDC80 CCL2 CCL4 CDCP1 DEPP1 EFEMP2 ERN2 FAM217B FBLN1 FFAR4 FRZB FUT8 GMDS GPR143 GPR15LG GZMA IGFBP5 LOX LUM MLH1 MXRA8 PLAAT4 PLAGL2 PPP1R3D QPRT RAB31 RAMP1 RETNLB RUBCNL SECTM1 SEMA3C SEMA5A SFRP2 SIRPA SLC5A6 SPHK1 SYT7 THBS2 TNS1 TP53RK TRIB2 TSPAN6 TYMS VAV3
